Paper: PMC4138401
Gene lists read by software from the paper's tables and supplementary files (Rummagene). Names were converted to human gene symbols, whatever the organism studied; row order is not kept.

Column: ahc-047-45.nxml--Antigen
Caption: All materials were fixed in **1**  Antibodies and cell types recognizedMUC5ACMUC6GlcNAcα1→4Galβ→RPDX1MUC2CDX2CPS1SATB2
Genes (7): CDX2, CPS1, MUC2, MUC5AC, MUC6, PDX1, SATB2
